Paper: PMC11916832
Gene lists read by software from the paper's tables and supplementary files (Rummagene). Names were converted to human gene symbols, whatever the organism studied; row order is not kept.

Column: KJM2-32-68.nxml-Table_1-Upregulation_n_18
Genes (6): DUSP1, NPPB, CCN2, SAMD4A, NCF2, TGFBI

Column: KJM2-32-68.nxml-Table_1-Downregulation_n_10
Genes (8): TNXB, DUSP9, SPPL2B, C1QTNF5, ZNF652, FZD9, ACTRT2, MAGEE1
